Paper: PMC10208410
Source: Rummagene, which extracts columns of genes from supplementary tables. Genes are given as human symbols even where the study used another organism, and not in the table's order.

Column: Table_1.DOCX-0-ENSEMBL_IDs; Table_1.DOCX-0-Symbol
Caption: suggests the presence of commonly dysregulated genes between COVID-19 and HFRS (Figure 3 and **Supplementary Table S1**)  Click here for additional data file
Genes (32): ADM, ALDH1A1, ANKUB1, ATG12, CCDC174, CDKN1A, CEP95, CLEC1B, COX6C, CUL3, CYRIA, FEZ2, GADD45B, ID2, ITFG1, LRIG2, MKLN1, MPDU1, MZF1, PCBD1, PCF11, RAD51, SAXO6, SENP6, SESN3, SETD5, SLC49A4, SUOX, TBCB, TGIF2, TMLHE, UBA52

Column: Table_1.DOCX-1-Degree; Table_1.DOCX-1-MCC; Table_1.DOCX-1-MNC
Caption: suggests the presence of commonly dysregulated genes between COVID-19 and HFRS (Figure 3 and **Supplementary Table S1**)  Click here for additional data file
Genes (10): ALDH1A1, ATG12, CDKN1A, CUL3, GADD45B, RAD51, SENP6, SESN3, TBCB, UBA52

Column: Table_1.DOCX-1-Closeness
Caption: suggests the presence of commonly dysregulated genes between COVID-19 and HFRS (Figure 3 and **Supplementary Table S1**)  Click here for additional data file
Genes (10): ALDH1A1, ATG12, CDKN1A, CUL3, GADD45B, MKLN1, RAD51, SESN3, TBCB, UBA52

Column: Table_1.DOCX-1-Betweenness
Caption: suggests the presence of commonly dysregulated genes between COVID-19 and HFRS (Figure 3 and **Supplementary Table S1**)  Click here for additional data file
Genes (10): ADM, ALDH1A1, CDKN1A, CUL3, GADD45B, MKLN1, RAD51, SENP6, SETD5, UBA52

Column: fmicb-14-1175844.nxml--Symbol
Caption: (Figure 6). The logFC values and p-values of selected hub genes are presented in **Table 2**  Summary of hub genes in COVID-19 and HFRS datasetslog2FC (>1.0)RAD51ALDH1A1UBA52CUL3GADD45BCDKN1A
Genes (6): ALDH1A1, CDKN1A, CUL3, GADD45B, RAD51, UBA52
